Paper: PMC11008262
Gene lists read by software from the paper's tables and supplementary files (Rummagene). Names were converted to human gene symbols, whatever the organism studied; row order is not kept.

Column: ijbsv20p2297s1.pdf-0-SDF4
Genes (13): SLC25A44 CD58 CORO1B DSTN STMN2 CDC37 TMSB4X ATP6V0A1 ALPG LIN7A STK25 PSMA5 TIE1
